Gene lists read by software from the paper's tables and supplementary files (Rummagene). Names were converted to human gene symbols, whatever the organism studied; row order is not kept.

Genes (12): APC, FLT3, STK11, ERBB4, TP53, HRAS, SMAD4, FGFR3, KDR, RET, RB1, PDGFRA
Column: cimb-47-00560.nxml-Table_1-Unnamed_1

Paper: PMC12293786
